Paper: PMC6558898
Gene lists read by software from the paper's tables and supplementary files (Rummagene). Names were converted to human gene symbols, whatever the organism studied; row order is not kept.

Column: 13046_2019_1256_MOESM6_ESM.docx-0-Table_S5_The_Up-stream_Regulators_of_TSNAs_treatment_in_Cal-27_cells_from_Ingenuity_Pathway_Analysis
Caption: stimulated AKR1C1 promoter activity and AKR1C1 protein and mRNA expression in Cal-27 cells (Fig. **6**)  Table S5. The Up-stream Regulators of TSNAs treatment in Cal-27 cells from Ingenuity Pathway Analysis (DOCX 20 kb)
Genes (29): IL5 PDLIM2 IFNG PRL TNF EHF SREBF1 TP53 SMARCA4 SNCA SP1 E2F1 HIF1A STAT1 FGF2 SP110 CD38 IL13 CEBPB IL4 TRIM24 EPAS1 NFKBIA STAT3 STAT4 HOXA10 IL6 IFNA2 PML
